Paper: PMC4683939 (part 4 of 4)
Gene lists read by software from the paper's tables and supplementary files (Rummagene). Names were converted to human gene symbols, whatever the organism studied; row order is not kept.

Column: 40478_2015_266_MOESM4_ESM.xlsx-papilloma-Symbol_1
Genes (971): AAK1, ABCA2, ABCC8, ABCG4, ABLIM2, ABLIM3, ACAT2, ACHE, ACOT7, ACSBG1, ACSL3, ACTL6B, ACTR1A, ACTR1B, ACYP2, ADAM11, ADAM19, ADAP1, ADCY1, ADGRB3, ADGRG1, ADO, ADORA1, ADRA1B, AFF2, AFTPH, AGAP3, AGT, AK5, AKAP11, AKAP12, AKAP6, AKAP7, AKR1C2, AKR1C4, ALDH1L1, ALDOA, ALDOC, AMD1, AMER2, AMPH, ANK2, ANK3, ANKRD34A, ANKS1B, ANLN, ANXA7, AP1S1, AP1S2, AP2A2, APBA2, APLNR, APLP1, ARFGEF3, ARHGAP21, ARHGAP23, ARHGDIG, ARHGEF12, ARHGEF2, ARHGEF7, ARL8B, ARPP21, ASIC2, ASNS, ASPA, ASPH, ASPHD1, ASPHD2, ATCAY, ATL1, ATP10B, ATP1A1, ATP1B1, ATP2A2, ATP2B1, ATP5ME, ATP6V0A1, ATP6V0C, ATP6V0D1, ATP6V1A, ATP6V1B2, ATP6V1C1, ATP6V1E1, ATP6V1G2, ATP6V1H, ATP9A, ATXN7L3, B3GALNT1, B3GAT1, BAIAP2, BCAN, BCAP29, BCAS1, BCHE, BCL2L2, BCL6, BDNF, BEND6, BEX5, BIN1, BMERB1, BMPR2, BNIP3, BRINP3, BRSK2, BRWD1, BSN, BTBD1, BTBD10, BTBD3, BTBD8, C1QTNF4, C1orf198, C1orf21, CA10, CA11, CABP1, CACNA1G, CACNB3, CACNG2, CACNG7, CADM2, CADPS, CADPS2, CALB2, CALM1, CALM3, CALN1, CALY, CAMK1, CAMK1D, CAMK2B, CAMK2N1, CAMK2N2, CAMKK2, CAMSAP2, CAMTA1, CAPN3, CAPRIN1, CARMIL2, CBX6, CCDC136, CCDC85A, CCDC92, CCKBR, CCNG2, CCSER2, CD200, CD47, CD99L2, CDH10, CDH18, CDK18, CDK19, CDK5R1, CDK5R2, CDKN2D, CELF2, CELF3, CELSR2, CELSR3, CEND1, CERK, CERS6, CERT1, CFL1, CHD5, CHL1, CHN1, CHN2, CHRD, CISD1, CKB, CLASP2, CLCA4, CLCN6, CLDN10, CLDN11, CLDND1, CLEC2L, CLSTN3, CLTA, CLTB, CMC2, CMTM5, CNDP1, CNIH2, CNP, CNRIP1, CNTFR, CNTN2, CNTN6, CNTNAP1, CNTNAP4, CNTNAP5, COPG2, COX5B, COX7A2, CPLX1, CPLX2, CPNE6, CREB5, CRMP1, CRYM, CSDC2, CSRP1, CTIF, CTNND2, CYCS, CYP26B1, CYP4X1, DAAM2, DACT3, DBI, DBNDD1, DBNDD2, DCLK1, DCTN1, DCTN2, DEAF1, DENND5A, DGKG, DHCR24, DHCR7, DIP2B, DIPK1C, DIRAS2, DISP2, DLG2, DLG4, DLK2, DMTN, DNAJC12, DNM1, DNM3, DOCK10, DOCK9, DPP10, DPYSL4, DRAP1, DSTYK, DUSP26, DUSP8, DYNC1H1, DYNC1I2, DYNC1LI2, DYNLL2, DYSF, ECE2, EDIL3, EEF1A2, EEIG2, EFNA1, EIF1B, ELAPOR2, ELAVL2, ELAVL3, ELAVL4, ELK1, ELMO1, ELMOD1, ELOVL6, ENDOD1, ENHO, ENO2, ENPP6, ENSA, EPB41L1, EPB41L4B, EPHA5, EPHB1, EPS15, ERBB3, ERMN, ETNPPL, EVI2A, EVI5L, FABP7, FAIM2, FAM171A1, FAM181A, FAM20B, FAM234B, FAM241B, FASN, FAT3, FBXL15, FBXL16, FBXO31, FBXO41, FBXW7, FEZ1, FGF1, FGF12, FGF14, FGFR3, FKBP2, FNDC4, FOXQ1, FRMPD4, FRRS1L, FRS3, FSD1, FSTL5, FUT9, FXR2, FYN, GABARAPL1, GABARAPL2, GABBR1, GABBR2, GABRA1, GABRA2, GABRB3, GABRD, GABRG2, GAD2, GALNT13, GALNT9, GAP43, GAS7, GASK1B, GATM, GCAT, GDAP1, GDI1, GDPD5, GFAP, GFOD1, GFOD2, GHITM, GJB6, GJC2, GLDN, GLRX, GLS, GLS2, GLUD1, GMFB, GNAO1, GNB1, GNB5, GNG3, GNG7, GOLGA7B, GOLT1A, GOT1, GPC5, GPHN, GPIHBP1, GPM6A, GPM6B, GPR137C, GPR19, GPR22, GPR37, GPR37L1, GPR62, GPR83, GPRC5B, GPRIN1, GRIA2, GRIA4, GRIK2, GRIN1, GRIN2C, GRM1, GRM2, GRM3, GUCY1A1, GUCY1B1, HABP4, HACD2, HAGH, HAPLN4, HCFC1R1, HECW2, HEPACAM, HES5, HMGB1, HMGCLL1, HNRNPUL2, HOPX, HOXD1, HPCA, HPCAL1, HPCAL4, HPRT1, HS3ST1, HSD17B6, HSP90AA1, HSPA12A, HSPB2, HTRA1, ICA1, IDH3B, IGSF21, IL17D, INA, INPP1, INPP5A, INPP5J, INSIG1, IPCEF1, IQSEC1, ISLR2, ITGB1BP1, ITPKA, ITPR1, JARID2, JPH3, JPH4, JPT1, KCNA1, KCND2, KCNIP4, KCNJ12, KCNJ16, KCNJ6, KCNK1, KCNK12, KCNK4, KCNMA1, KCNMB4, KCNN2, KCNQ2, KCNT1, KCTD8, KHDRBS3, KIAA0513, KIF1B, KIF3C, KIF5A, KIF5C, KIFC2, KLC1, KLF13, KLHDC3, KLHL2, KLHL5, KLK6, KLK7, KRT222, LAMP5, LANCL1, LANCL2, LARGE1, LARP6, LFNG, LGALS1, LGI3, LHFPL4, LHPP, LIN7B, LINGO1, LMTK3, LNX1, LPL, LRFN2, LRFN4, LRFN5, LRP4, LRRC20, LRRC3B, LRRC4C, LRRTM2, LYSMD2, MADD, MAG, MAGEE1, MAP1A, MAP1B, MAP1LC3B, MAP2K1, MAP4, MAP4K4, MAP6D1, MAP7D1, MAP7D2, MAPK1, MAPK11, MAPK3, MAPK8IP2, MAPK8IP3, MAPK9, MAPRE2, MAPRE3, MAPT, MARCKS, MARCKSL1, MAST1, MBP, MCTP1, MDH1, MEAF6, MEF2D, MGAT3, MGLL, MICAL2, MICU1, MICU3, MLC1, MLLT11, MMD, MOAP1, MOBP, MOG, MRAS, MT1A, MT1E, MT1G, MT1H, MT1M, MT1X, MT3, MTMR7, MTSS1, MTUS1, MXD1, MXI1, MYBPC1, MYCBP2, MYH11, MYRF, MYT1L, NAGPA, NAP1L2, NAP1L3, NAP1L5, NAPB, NAPEPLD, NAV1, NBEA, NBPF20, NCAM1, NCAN, NCDN, NCEH1, NCKIPSD, NCOA7, NDEL1, NDP, NDRG2, NDRG3, NDRG4, NDST3, NDUFB8, NECAP1, NEDD4L, NEFH, NEFL, NEFM, NELL1, NEU4, NEUROD2, NGRN, NICN1, NIN, NINJ2, NIPAL3, NKIRAS1, NKX2-2, NKX6-2, NLGN1, NLGN2, NLGN3, NMNAT2, NOL4, NPTX1, NPTXR, NR1D2, NRCAM, NRIP3, NRN1, NRSN1, NRSN2, NRXN1, NRXN2, NSF, NSG2, NTSR2, NUAK1, NUDT11, NUDT21, NUDT3, NXPH1, OLFM1, OLFM3, OLIG1, OLIG2, OMG, OPA1, OPALIN, OPRL1, OXCT1, OXR1, PABPC1L2B, PACSIN1, PAFAH1B1, PAK1, PAK5, PALM2AKAP2, PAMR1, PANX2, PAQR6, PARD6A, PC, PCDH9, PCDHA1, PCDHAC2, PCMT1, PCYT2, PDE1A, PDE4B, PDE9A, PDIA2, PDP1, PDS5B, PDXP, PEA15, PELI3, PFKFB3, PGAM1, PGAM4, PGBD5, PGM2L1, PHACTR3, PHYHIP, PI4KA, PICK1, PIK3IP1, PINK1, PITHD1, PKIA, PKP4, PLCH2, PLCXD3, PLEKHA1, PLEKHB2, PLEKHM2, PLLP, PLP1, PLPP7, PLPPR4, PMP2, PNCK, PNMA6A, PODXL2, PPFIA2, PPFIA4, PPIP5K1, PPP1R11, PPP1R14A, PPP1R16B, PPP1R1A, PPP1R3F, PPP2CA, PPP2R2B, PPP2R2C, PPP2R5B, PPP3CA, PPP3CB, PPP3R1, PPP4R4, PRDM8, PREPL, PRICKLE1, PRKACB, PRKAG2, PRKAR1B, PRKCB, PRKCE, PRKCZ, PROX1, PRRG1, PRRT1, PRRT2, PRRT3, PRUNE2, PSD3, PSRC1, PTCHD1, PTGDS, PTPN20, PTPRE, PTPRN, PTPRR, PTPRT, PVALB, PYGB, QDPR, RAB11FIP4, RAB11FIP5, RAB15, RAB22A, RAB33A, RAB40B, RAB40C, RAB5A, RAB6B, RAB9B, RABGGTB, RAC3, RALYL, RANGAP1, RAP1GAP, RAP1GAP2, RAP1GDS1, RAP2A, RAPGEF4, RASD1, RASGRP1, RASSF2, RASSF6, RBFOX1, RBFOX2, RBSN, RCAN2, RELL2, RFTN2, RGMB, RGS17, RGS20, RGS7, RGS7BP, RHOBTB3, RIMS1, RIMS2, RIMS3, RIPPLY2, RIT2, RLIG1, RNASE1, RNF112, RNF144A, RNF175, RNF220, RNF24, RNF41, RPS6KA2, RTN1, RTN3, RTN4, RTN4R, RUFY3, RUNDC3A, RUNDC3B, RUNX1T1, RWDD1, RYR2, RYR3, S100A1, S1PR5, SACS, SAMD14, SBF1, SBK1, SCAMP5, SCD, SCD5, SCG2, SCG3, SCN1B, SCN2A, SCN2B, SCRG1, SEC14L5, SEC62, SEH1L, SELENOI, SELENOT, SEMA4D, SEMA6A, SERINC1, SERINC3, SERP2, SERPINE2, SERPINI1, SESTD1, SEZ6, SEZ6L2, SFXN5, SGIP1, SH3GL2, SH3PXD2A, SHANK3, SHISAL1, SHTN1, SIRPA, SLAIN1, SLC12A5, SLC13A5, SLC17A6, SLC17A7, SLC1A2, SLC1A3, SLC24A3, SLC25A18, SLC25A22, SLC25A4, SLC2A3, SLC2A6, SLC31A2, SLC32A1, SLC38A2, SLC39A10, SLC4A4, SLC5A11, SLC6A1, SLC6A12, SLC6A15, SLC6A17, SLC7A10, SLC7A14, SLC8A2, SLC8A3, SLC9A6, SLCO1A2, SLITRK1, SLITRK3, SLN, SMAP2, SMIM29, SMOX, SNAP25, SNCA, SNCB, SNCG, SNORC, SNPH, SNRPN, SNURF, SNX10, SNX30, SORL1, SOWAHA, SOX10, SOX21, SPHKAP, SPRYD7, SPTBN4, SRARP, SRGAP3, SRPK2, SRPX, SSX2IP, ST18, ST3GAL6, ST8SIA3, ST8SIA5, STAM, STH, STMN1, STMN2, STMN4, STUB1, STX12, STX1A, STXBP1, STXBP5, STXBP6, SUCLA2, SULT4A1, SUN2, SV2A, SV2B, SVEP1, SVOP, SYN1, SYN2, SYNGR1, SYNGR3, SYNPR, SYP, SYT1, SYT11, SYT4, SYT7, TACC1, TAGLN3, TCEA2, TCEAL6, TCEAL7, TCF4, TERF2, TERF2IP, TF, TFPT, THY1, TIAM2, TLE5, TMCC2, TMEFF2, TMEM121B, TMEM125, TMEM130, TMEM144, TMEM145, TMEM151A, TMEM160, TMEM169, TMEM178A, TMEM25, TMEM35A, TMEM59L, TMEM74, TMOD1, TNK2, TOLLIP, TOX2, TP53INP2, TPI1, TPMT, TPPP, TPRG1L, TRIM2, TRIM3, TRIM37, TRIM46, TRIM9, TSC22D1, TSC22D4, TSPYL1, TSPYL2, TSPYL4, TTC9B, TTYH1, TUBB2A, TUBB2B, TUBB3, TULP4, TWF2, TYRO3, UBASH3B, UBE2D2, UBL3, UBQLN1, UGT8, UNC13C, UNC5A, UNC79, UROS, USP16, VAMP2, VAMP4, VGF, VIPR1, VSNL1, VWC2, VXN, WASF3, WDR47, WDR7, WFDC1, WSB2, XKR4, YARS1, YPEL3, YPEL4, YWHAG, YWHAH, ZCCHC17, ZCCHC24, ZDHHC9, ZEB2, ZFAND2B, ZNF248, ZNF25, ZNF365, ZNF385D, ZYG11B
